Gene lists read by software from the paper's tables and supplementary files (Rummagene). Names were converted to human gene symbols, whatever the organism studied; row order is not kept.

Genes (7): ACADM, ACADVL, AGK, CAV3, DMD, HADHA, PNPLA2
Column: ijms-22-08176.nxml--Unnamed_0

Genes (8): ABHD5, ACADVL, AGK, CHKB, CPT2, DYSF, HACD1, PNPLA2
Column: ijms-22-08176.nxml--Gene

Paper: PMC8347011
